Source: Rummagene, which extracts columns of genes from supplementary tables. Genes are given as human symbols even where the study used another organism, and not in the table's order.

Genes (11): YAP1, CCN2, ANKRD1, TGFB2, SP1, VSIR, CCND1, AXL, LATS2, CCN1, AREG
Column: 41418_2025_1446_MOESM2_ESM.docx-1-Gene

Paper: PMC12089306
